Paper: PMC10569907
Source: Rummagene, which extracts columns of genes from supplementary tables. Genes are given as human symbols even where the study used another organism, and not in the table's order.

Column: TCA-14-2962-s001.docx-1-Antibody
Caption: the expression. The PCR products were purified using a PCR purification kit (Qiagen). Table **S1**  TABLE S1. Primers, Probes, and RNA sequences used in this study. TABLE S2. The antibodies used in this study  Click here for additional data file
Genes (5): FUT8, GAPDH, POP1, RIDA, YTHDF2
